Paper: PMC10908066
Source: Rummagene, which extracts columns of genes from supplementary tables. Genes are given as human symbols even where the study used another organism, and not in the table's order.

Column: 13048_2024_Article_1360.nxml-Table_2-Gene_trancript
Genes (7): AKT1, TBP, CCND2, YWHAG, PCNA, HAS2, MT-ATP6
